Source: Rummagene, which extracts columns of genes from supplementary tables. Genes are given as human symbols even where the study used another organism, and not in the table's order.

Genes (11): C4A SUPT20H C3 C9 C6 C2 C7 C12orf57 BBS9 PLAC8 C5
Column: pone.0312512.s002.xlsx-data_description-Unnamed_0

Paper: PMC11508086
